Source: Rummagene, which extracts columns of genes from supplementary tables. Genes are given as human symbols even where the study used another organism, and not in the table's order.

Genes (5): FBLN1, MKX, ACAN, TBXT, KRT19
Column: JSP2-3-e1116.nxml--Abbreviation
Caption: each cell pellet and RNA was isolated using the TRIzol Plus RNA Purification Kit (1**2**)  Gene expression primersACANCOL1COL2TKRT19MKXFBLN1COLX

Paper: PMC7770203
